Source: Rummagene, which extracts columns of genes from supplementary tables. Genes are given as human symbols even where the study used another organism, and not in the table's order.

Genes (7): TRIM21, MYO1D, CYFIP1, IFI44, IFIT1, DDX18, RPSA
Column: 12964_2024_1955_MOESM1_ESM.docx-2-Protein_Name

Paper: PMC11658060
